Source: Rummagene, which extracts columns of genes from supplementary tables. Genes are given as human symbols even where the study used another organism, and not in the table's order.

Genes (138): ACE2, ADM, AEBP1, AGT, APEX1, ARHGAP5, BACH1, BMP2, CAMK4, CCND1, CD28, CD40LG, CD5, CHD1, CKAP2L, CLDN7, CLEC14A, COPS5, CPAP, CREB1, CREBBP, DDIT3, DGAT1, DGKZ, DOCK2, EDN1, EGFR, EGR1, EIF4EBP1, EIF4EBP3, ELL2, EP300, EPHA2, EPHB1, EREG, ESR1, F2, FN1, FOS, FOXM1, FXN, GATA6, GCLM, GFI1, GLI2, GLI3, GNAQ, GNAS, GSN, H2AZ1, HDGF, HGF, HSF2, IL1B, IL36R, INSR, IPMK, JUN, KDM3A, KDM5A, KIF3A, KITLG, KL, KLF15, KLF6, LMNB1, LPAR1, MALSU1, MALT1, MAP3K3, MAPK14, MBOAT7, METTL3, MFSD2A, NOD2, NPR1, NR4A1, NRF1, NRG1, NSUN3, OSCAR, OSM, PDE8A, PELI2, PIK3R1, PLA2R1, PLCE1, PML, PNPLA2, POR, PPARA, PPARD, PPARG, PPARGC1A, PPARGC1B, PRKCB, PROC, PSMB11, PTBP1, PTGS2, QKI, RAB1B, RAB2A, RAF1, RELA, RICTOR, RNF138, RORC, RPTOR, SCAP, SELP, SELPLG, SFTPA1, SIRT3, SLC22A5, SMAD3, SMARCA4, SMO, SOD1, SREBF2, SRF, STAT3, STIM1, STK11, TEAD1, TFAM, TGFB1, TGFB2, TGFB3, THEM6, TNF, TNFSF11, TNIP3, TP53, TP73, TSC2, UCHL3, XBP1
Column: Table6.xlsx-NK_VAT_x_NK_SAT-Upstream_Regulator

Genes (25): APOE, B4GALNT1, BMP2, CLEC4A, EPHA2, INSR, KLF4, MED28, NR4A1, PCGF2, PDE8A, PIK3R1, PLA2R1, PNPLA2, PPARA, PPARD, QKI, RICTOR, SIRT2, SREBF1, SREBF2, STK11, STK40, TARDBP, TFAP4
Column: Table6.xlsx-VAT_x_SAT-Upstream_Regulator

Paper: PMC12212114 (part 3 of 3)
